Paper: PMC13753782
Source: Rummagene, which extracts columns of genes from supplementary tables. Genes are given as human symbols even where the study used another organism, and not in the table's order.

Column: v1.xml-Table_1-Top_10_in_Network_PPI_Ranked_by_Betweenness_Centrality
Genes (10): MAPK9 JUN FOS PRKACA NFKB1 ESR1 EP300 HSP90AA1 MAPK8 CYP1A1

Column: v1.xml-Table_1-Unnamed_4
Genes (10): APP ESR1 CYP19A1 AKR1B1 GSK3B AKR1C3 IGF1 EP300 ALB JUN

Column: v1.xml-Table_1-Unnamed_7
Genes (10): HSP90AA1 AR ESR1 ESR2 PRKACA EGFR FOS EP300 NFKB1 CYP19A1
